Source: Rummagene, which extracts columns of genes from supplementary tables. Genes are given as human symbols even where the study used another organism, and not in the table's order.

Genes (12): MPG GCA PCYT1A CGA TGM2 GLS TBX1 GAA FBN2 ATM ITGA2B TSHZ1
Column: ECE3-12-e8764.nxml--Anticodon
Caption: The complete mitogenome sequence of P. GZCS‐**2**  Features of the mitochondrial genome of Polydesmus sp. GZCS‐2019AAGGACGGAGCACGAAACAGCGAATCAGTACTATTACCAACACACTTCTACCAATGCATCATGTGA

Paper: PMC8948135
